Paper: PMC11101681 (part 23 of 25)
Source: Rummagene, which extracts columns of genes from supplementary tables. Genes are given as human symbols even where the study used another organism, and not in the table's order.

Column: mmc13.xlsx-SAINT_NT_Analysis_SSRP1_vs_GFP-Prey
Genes (1719): SF3A3 NAMPT TRIM25 PHB1 RPS29 MGA GHITM XPO7 YME1L1 OXSR1 MACF1 NDUFS2 EIF4A2 CHAF1B SCARB1 CBLL1 STAU1 BOD1L1 EIF2B1 HNRNPF CUL4B PFN1 NOL11 ZNF250 IPO7 TRIM28 PREP PARP2 PDCD6 GDI2 AURKB UROD CIP2A ME2 PEF1 NAT10 BCDIN3D ZFYVE16 SERBP1 SAFB POLA1 PAPOLA VPS26A CBS TAF9 RPS6KA3 POLD3 PCID2 CRACD RRP1 BOP1 PATJ LTN1 LIG1 POLDIP3 SPDL1 ASNS LUZP1 NUP155 NCAPD2 SERPINH1 DDX27 CRNKL1 EMG1 BAZ2A RAB3GAP2 TMX1 DDRGK1 TWF1 SNRPA KIF21A PRPF31 UGGT1 SPCS2 POLR2A TARS1 PCYOX1 COPG2 MSN DIP2B OGFOD1 FDPS TPX2 PTPN1 ACSL3 PRKDC GLUD1 SAFB2 ERC1 SPAG7 STIM2 SF3B6 PSMC1 AFF4 ATP5MG NIPSNAP2 ABTB2 SUZ12 MINPP1 WDR18 PSMC2 BRIP1 ARPC3 NOC2L SNRPD2 PSMD11 SNX5 NSFL1C SPCS3 GIT1 RAB9A CPNE1 RPL12 SLC25A3 DNAJC7 PHIP KAT8 DERA SCAF1 NUP205 RPN2 ZNF622 ME1 CCNT1 FAU FLAD1 BUD31 TIMELESS LARS1 DEK DDX50 ZNF91 HLA-A H1-4 ARL8A LSS ZFR EIF2S2 RAB1A SART3 NKRF EPHX1 TSFM TRIM33 CAMSAP1 ANXA2 ACACA TRAPPC3 PRDX6 APBB1 RCC2 TNPO1 ZFP1 UBN2 ZNF644 CLINT1 RBM34 TIMM44 TOPBP1 DCXR VIM EIF3B RBM19 SLTM IARS2 TAF6 RPAP3 MOGS VCP TRAF2 PCNP KIF22 EFTUD2 BTF3 MORC2 SLU7 H4C1 ZC3H14 PSMD13 DARS2 MTCL1 RPL14 IPO11 SLC25A1 AHCTF1 CCDC88A DUS4L METTL13 CAMK1 AGL UBE2M NFRKB ESYT1 ARFGAP2 CDIPT TRMT1L SLC38A2 DNAJC19 TTK NNT RPL7A CHTOP HDAC2 LAS1L CSTF3 MTA2 NCOR1 CAB39 DOLPP1 TSN DVL3 IGF2BP3 KYAT3 PDS5A CBX2 CA2 RAB7A ZNF629 CPSF7 RAB5A AARS1 UIMC1 FARSB RARS1 QTRT2 ARHGEF2 USP7 LRPPRC PPP1R10 WBP11 CUL3 EEF2K PTP4A1 MAP7D3 EHMT1 RAB8A OCIAD1 PTBP1 EPCAM RPSA SMS PCCA HK1 CAMK4 CCT8 CCAR2 GPI TECR ZFYVE26 CAP1 CHD4 NOP14 DDX39A PA2G4 ERLIN2 SRP72 FLNA GPATCH1 RER1 SPTLC2 RBM39 DPY19L3 SNX2 PRDX3 SRRM1 TSR1 SNRPE VPS25 EIF3E XPO5 FAM162A NUP214 SLC3A2 LIMD1 PRMT1 ILF3 GART NUB1 ABCB10 APC ATP5MK RETREG3 BROX INTS7 RSL1D1 MSH6 RUVBL2 BLMH GCFC2 LETM1 NANP CDC42BPA RRBP1 GNA13 CYRIB PSMD3 RANGAP1 TIPRL HNRNPA0 XPNPEP1 EXOC4 SAP30BP RPS4X GLYR1 CHORDC1 DDX51 RPS23 MCCC1 ATP5PO ZWILCH PRPF6 CTNNA1 DHX38 TP53BP2 ZBTB21 TNPO3 DOCK7 PITPNB YY1 GTPBP4 DHX15 G6PD RALGAPB WDR70 RPL24 PPP4R3A NOL10 RANBP3 RPS19 RPS16 CTH SCAMP4 USP36 PRR14L H1-10 CCT3 MTA1 LDHB EBNA1BP2 SUPT16H MPHOSPH10 AATF NASP PHB2 CDC42 DDX42 FLYWCH2 RRM1 CDR2 SLK COPS5 STX7 CCDC134 RSRC2 BCCIP TM9SF4 DDX23 NXF1 ACOT9 RPRD2 TAF7 ANKS1A LRRC41 NUP93 UBE2S VTA1 ZNF106 RPL31 SRRM2 PGM3 NUFIP2 RPL23A COIL SNRNP200 USP47 SESN2 RPLP0 TELO2 CDC73 MFF GNL2 AGTPBP1 URB1 MLLT6 APOO AP3D1 WRNIP1 NUP153 RBM28 LAMP1 MAT2A CCT2 RABL6 PRIM2 ACTR1A RAPGEF6 EIF3A IFT172 MYH11 UBA1 NUCKS1 RPL21 USP14 SMC4 COPB1 RBCK1 HMGA1 PLAA SLX9 EMC1 OSGEP VAPA YARS2 KHDRBS1 ANK2 KPNB1 COPS3 RPS18 XPO1 NUP210 SETX KPRP PHF3 MYH14 AP2B1 ATP5F1B STRBP KRR1 NAE1 SLX4 VDAC1 MDN1 PSMG1 NCKAP1 RPL18A RAD51AP1 ARGLU1 CKMT1A GRHPR INTS12 RPS24 EIF3L XPOT YBX1 SYNCRIP USP34 MYH9 XRCC4 TMEM97 NOP2 EFCAB5 ALKBH5 NUP85 CLPTM1 ERO1A CCT7 RPL34 DYRK1A ATXN10 MMS19 MARCHF5 POLD1 VARS1 COPZ1 TFRC RPL26 PGM2 ALDH7A1 TOMM34 NOC3L KPNA3 SCO2 LARP7 ANP32B KNOP1 H1-2 PAXBP1 NIFK MCM6 DDX43 RAB14 SNRPD1 SPTBN1 NUDT21 ACTN4 SRP54 IFIT5 CLUH IPO4 NEDD1 DSG2 RPS25 MRPS27 WDR62 SCAF4 PRRC2B UPRT RPS3A SLC25A4 MYH7B DIDO1 BRD2 ELOB AP2M1 FAM120A ATR MAP3K20 PI4KA DDX18 PFKM PFKL MCM2 RPL35A IDH1 TXNRD1 AQR TOP2B RCC1 RPS6 CPNE3 ADSS2 ZNF780A GEMIN5 AAR2 PDCD4 NMT1 MTCH1 EP400 NELFE RRS1 ALDH2 TAGLN2 HSP90AA1 PRKAR2A HSPA8 CLIC4 DPM1 SLF2 NUDT19 RTKN SND1 FKBP5 RAD18 DNAJC11 PDLIM1 ZCCHC17 SNRPA1 SEC24C USP24 FASTKD4 TUBGCP2 HDHD5 PRPF8 DNTTIP2 TERF2 PDAP1 MAPRE1 PALLD RPL10A MAPKAPK2 UTP25 HARS1 TUBB PPP1CC STIM1 CISD1 ATP5F1A HM13 SLIT3 LPL UBE2N BMS1 SUPT6H EMC4 HTATSF1 NUDC SUMO1 PPP1CB CSE1L ABCF1 HACL2 RAB10 PCF11 PACS1 RECQL CNDP2 AP1G1 NOP58 ARF5 WARS1 HNRNPR COG1 SCO1 MLEC CYP51A1 NSF ALDOA TWF2 TAF9B ATG2B SART1 ZDBF2 ATP5MF HSPD1 PHGDH ERMP1 PSME2 COX4I1 RPL37A GOLT1B OSBPL11 LEO1 RPL8 REEP5 RPL35 NARS1 LSM4 MPC2 PKN2 TMTC3 COPS4 RPL29 TOX4 PGK1 PTBP2 USP39 ZZEF1 DYNC1LI1 BTAF1 FANCD2 MAZ CHMP4B SRSF11 ZNF384 CD2BP2 IDE SNX1 SIN3A CMAS CAPZA2 FANCI GPKOW CEBPZ COPS2 ACTR2 NEMF CALML5 HCFC1 TP53RK NT5DC1 PDCD10 VPS45 ASCC3 TUBGCP3 EIF4A3 PAIP1 RFC1 CHAF1A WDHD1 RPS13 DROSHA PDS5B SRSF5 RAB35 ABCD3 RSBN1L SCFD1 NBN RPL15 SCAMP3 DNAH3 ZMYM3 RAB12 PGD THOC2 DDX10 PYGB EEF2 SORD TJP2 TOP2A HIGD2A FUS FLNB HNRNPL H1-3 DENND4C GAPDH TFAM RBM27 DNM2 CELF1 CPT2 TIMMDC1 CNN2 PSPC1 CDK5RAP1 CDK13 ALDH18A1 PINX1 PSMD12 HNRNPD MYBL2 DENND5B MAP1S NOP56 ZC3H13 CCT5 ZNF638 NDC80 CCAR1 TFIP11 EMD KIF11 MATR3 USP10 ATP2A2 ZNF148 ARID1A HPRT1 SMC2 HMGB2 ATP1A1 HSPA4L KDM3B LMAN1 PNN NOTCH2 KIF18B BRCA1 RBM10 RNPEP EIF5B PTPN9 SEC23B AHSA1 RRP15 GABPA ZNF451 VDAC3 DDX6 ADSL MTPAP TCP1 ZMYM4 AIMP2 ZC3H11A PLS3 SUB1 BCS1L FKBP3 ARPC2 DIS3 LRRC40 PLOD2 PRPF4 BYSL FASN TALDO1 HNRNPAB GOT1 ADAR ECE1 ERLIN1 ARHGAP35 PIK3C3 RAB2A SPTY2D1 RAB5C COPS7A SNAP23 MTX2 LIG3 RTN4 PHAX APEX1 AP3B1 FBL KARS1 HBB DYNLL1 MCM3AP GNAS WDR3 NHLRC2 GNL1 BIRC6 CNOT11 RFC5 USO1 PYGL LDHA TOE1 NSMCE3 SSRP1 HMGB3 SCAMP1 ATAD1 IGF2BP1 RDX PPP2R5D EXOSC10 IPO5 POLR1A NEK9 ITPR3 SUCLA2 SMCHD1 LUC7L3 SURF6 MICU2 PC OSBPL6 MYH10 LBR DNMT1 DDX41 EXOSC7 UMPS ZGRF1 COPB2 ATP11C OLA1 NDUFA10 CBX3 CAND1 GTF2A1 PPM1G TASOR RBBP6 WDR36 GTSE1 PPIB NSD1 FAM50A PLCG1 DDX47 DDX55 LMNB1 DPYSL5 PSMD7 SSR4 ATP5F1C TOMM20 ZNF512B VRK1 CENPC NCAPD3 MIA3 ARPC1A PNP GTF2F1 PGAM5 ORC3 ATP5PB POLR3D XRCC6 CDC23 ARF4 RPS15 PTPA ARPC1B SDAD1 AP3S1 ASS1 BAZ1B TMED10 UTP18 CGN MACROH2A2 UTP15 NCAPH ANXA7 RPL13 NUCLEOLIN SDE2 NOL6 ACIN1 PHF10 DMXL1 SUGP2 CDYL HSP90AB1 CAPNS1 BLTP3A PMPCA CUL1 DHX30 HIRIP3 ERCC4 IQCB1 RPF2 NIP7 PTPN11 CORO1C VPS26B INPPL1 ITCH WIZ NSUN4 PRPF40A RASAL2 TTLL12 PRKCA TCOF1 USP9X STT3A SHMT2 PRPSAP2 PDCD6IP NCLN ERO1B CMTR1 TAF3 AGPS NCAPG AIFM1 AKAP1 PAK4 CFAP20 DKC1 DYNC2H1 PRCC SFXN1 ADNP FARSA ACTR3 DDX5 KNL1 ACLY RTN3 SNX6 TMX2 ABT1 HJURP PKP2 CANX NPEPPS HNRNPK ELP3 DCPH1 PCBP1 PDCD5 COASY RPS15A NOC4L RPS7 FAM3C EEF1G TKT RPP38 UBXN4 CNOT1 WDR43 SNRPD3 RPL27A SNRPB2 TBC1D4 NHP2 BLVRA MDH1 CHERP DHX16 MAPK1 GPALPP1 HEATR1 SON YKT6 RIF1 HNRNPA2B1 DNM1L NVL DAD1 CTPS2 KHSRP SAR1A RPL19 AKT2 GFPT1 RPS9 PPP2R5C PRKG1 SFXN4 RACK1 RPL27 ERCC1 UNC45A SSB KPNA2 PDCD11 WDR6 RAB6A MACROH2A1 SNW1 RPL9 AHCY NDUFS7 METTL16 HK2 U2AF2 SGIP1 CDKN2AIP DDX31 MRE11 IQGAP2 DRG2 MDH2 IPO8 PSMA7 KIF5B RPS27 MTDH PRDX1 NOL9 RAB4A JAK1 GCN1 POLR2B FAM135A CTPS1 PSMD4 RDH11 PSIP1 CIRSR POLR3B TFDP1 HSD17B12 HUWE1 TMEM165 COXFA4 NONO PPP1R12A LRIF1 RFC3 CROCC GTF2B GMDS VWA8 ZW10 MAP2K1 KIF1A GTF3C1 STK11IP RPL23 SDHA EDF1 ZNF281 FAF2 PSME1 TRIM24 SUPT5H PIAS2 PNO1 L3MBTL3 YTHDC2 ANKRD11 BCAP31 EML4 LEMD3 EIF3F FEN1 EIF2A NAP1L1 ZRANB2 PWP2 RRM2 ZNF146 USP22 PLRG1 PPIL1 BCLAF1 NKAP WASHC5 YTHDF3 DNAJB1 UTP4 ZNF536 YEATS2 CWC27 CLPTM1L RPL7L1 YWHAE PUS1 FASTKD2 GLO1 ZNF512 RPL28 NOL8 DDX20 VCL NDUFS3 NPM3 MYO6 RPS8 SMAD2 HNRNPM MUC16 PPWD1 ILK EZR TOMM40 RPL36 AHNAK DARS1 BTF3L4 TBCB UQCRC2 ZNF711 LANCL1 PRPF3 MFAP1 EDC4 SRSF10 SEC63 RPS20 ADH5 MCCC2 DPYSL2 CWF19L2 MPG CCNB1 COL27A1 MAD2L1 TIMM50 SEC61B EPPK1 UBA2 PGRMC2 SAE1 PCNT ATP13A1 SPEN RBM42 RPN1 SRPRB CHD7 RBSN PSMB1 ISOC1 HSPH1 ASXL2 UFL1 PRAF2 ATRX DHX29 ACAD9 PARP1 CTTN GSK3A ALYREF YARS1 PATL1 GTF2E2 PSMD8 JUN COX6C KIF3A UTP14A EIF2AK2 RALY CAMK2D BRIX1 COPS7B GTF3C4 NDUFA9 CCT4 SETD2 TPR FGD1 AFG3L2 AP2A1 RPL22 VAT1 EPRS1 SMU1 MCMBP ATAD5 RPS2 CRKL CTCF GNAI3 BZW1 DPP3 AP3M1 RPS3 RCL1 RPL6 ORC2 IPO9 ZNF280C HLCS PRMT5 OAT CAD RAB18 GOT2 PRPF38A SF3B1 ISYNA1 RRP8 CKB BZW2 PAF1 BCAS3 GYS1 KIF4A CCT6A NUP133 CAPN1 CARM1 FTSJ3 SMARCC1 MYCBP2 SF1 NSDHL THUMPD1 ATAD2 NDUFB9 SALL2 SKP2 ESS2 C1orf35 PCBP2 RPL7 XRN1 GPD1L CYFIP1 PPP2R1A GPATCH8 SMC1A RBBP7 PSMD6 SLC1A5 SLF1 MMGT1 EXOSC9 NSUN2 MCM3 SLC25A11 DCUN1D5 XRCC5 INTS1 VAV2 CCDC47 ATP1B3 RPS6KA1 TP53BP1 CYB5R1 MAPRE2 TK1 XRN2 SMARCA5 PDIA6 HSPA4 NR3C1 MSH2 ARCN1 CLIC1 RO60 SEC24B KIFBP UTP3 RUVBL1 WDR82 PRC1 ANXA5 SF3B2 RBM14 HIGD1A FLOT1 CUL2 RAP1B COPG1 TOMM22 CDK12 CCDC25 SUGT1 PTPN23 EIF3K MKI67 LARP1 ATP6V1A FHL1 NSMCE1 QRICH1 AAK1 ALG5 PPP5C PRP4K SARM1 LTA4H EBP TP53 RANBP2 TMEM63A YWHAQ TMEM43 SRPK1 FKBP8 SEC22B BAZ1A HDAC1 JAGN1 ZNF207 TLN1 PSAT1 STAT1 BABAM2 PUS7 MAPK3 VAPB U2SURP GSPT1 BTN1A1 DDX56 HACD3 DDX52 AHCYL1 NELFB MTHFD1 PRKAG1 PSMA4 SRSF3 RALA NSD2 EED PREX1 RPL11 EIF4A1 RPL18 GDI1 MAP1B PTPMT1 BICD1 LMAN2 DDX49 FXR2 KRI1 DIAPH1 RDH14 TEX30 ZNF687 CKAP4 PUF60 KPNA1 ACADVL CLPB STXBP3 SRPRA ANAPC5 IK SLC25A10 PIAS1 TMED2 ABCC5 IARS1 CBX1 NUMB RTF1 CHD8 SRFBP1 ESF1 PSMB5 GATAD2B TXLNA HAT1 MT-CO2 PDK1 RNMT RRP12 RPS17 SFPQ ALPK3 ZHX2 ATP6V0A1 EIF2S1 METTL1 CYB5R3 TNRC6A SCYL1 CFAP36 ACTR10 NFATC2IP BSG IRS4 MCM7 CDC37 ZNF318 CYC1 SHROOM3 IFT56 STMN1 DDX21 GGH DHRS7B MTREX PGAM1 AAAS ELP1 FDFT1 NCBP1 CWC22 HSPBP1 DAP3 SUMO2 DDX17 RBM6 ELAC2 CISD2 ARHGAP1 PPIA KMT2C IMMT ATXN2L PARN CPSF6 WDR46 RPL32 DHX9 TMED9 MTCH2 GTF3C5 SLC16A1 SIGMAR1 TMPO SEH1L CUL4A BCR HP1BP3 COLGALT1 UTP20 EIF3M MAST2 TBL3 CCDC110 GNL3 OSBP PKM CADPS2 PFKP TYMS TRAP1 EIF3G ELAVL1 CHAMP1 RBM17 OBI1 PTRH2 PES1 SLFN11 ATP6V0D1 ARAF CAT CFDP1 TRMT5 RPL30 KDM6A CMBL SF3A1 MARK2 RBM15 SEC61A1 SLC25A13 SYNE2 RP9 JPT1 CCNL1 CDC5L TBC1D5 EIF3D CTNNBL1 BRI3BP LIN54 NACA MIPEP AKAP11 ELOA RPL4 IGF2BP2 FLII FERMT2 CDK4 API5 YWHAZ ROCK1 MPDU1 HNRNPA3 STAT3 FAF1 CPSF3 SNF8 PDIA4 XAB2 CYCS CCDC22 MDC1 CBR1 GLS DSP GANAB ZMPSTE24 PAFAH1B1 SNX27 BLTP3B CBX5 TUFM ZFP82 BPTF KMT2A TRIP13 CCDC137 G3BP1 DNASE2B AP1B1 PPP1CA SLC25A5 PITRM1 EXOSC3 EEF1A2 WDR75 TMEM63B RPL3 IQGAP1 PRPS1 RRP9 SHROOM1 AKAP9 TOR1AIP1 SURF4 ETF1 SCAF11 DDX24 NIPBL CPVL WDR45 LCP1 RPA1 NLE1 PLEC IBTK EIF4G2 ENO1 STAG2 RFX5 VPS13C HNRNPDL CACTIN TTF1 TARBP1 MPI COQ8A DVL2 VPS35 CTNNA2 CNN3 SLC4A1AP PTMA PDE12 WAPL CTR9 CLTC KIF20B THRAP3 NAA25 RPS14 SLC25A6 UBFD1 GSTK1 TBC1D15 CDCA2 DDX54 GPX4 AP2A2 KIF23 HDGFL2 IWS1 NME3 OPA1 CLTCL1 GTPBP1 DDOST CEP192 RFC2 GPATCH4 RICTOR FIP1L1 SRCAP RPP30 VDAC2 PLCG2 USP19 PLD3 PITPNA SPTBN4 HNRNPUL1 CENPV HERC2 PHF2 CKAP5 SRRT BLM RAB21 CDK2 ACO2 BRCA2 RAD50 RPS11 YTHDF2 STX12 MCM5 TAMM41 ANXA6 TEX10 LYAR SF3B3 POGZ PAICS PPIL4 TLE3 RAB5B RRP1B CDK5 DYNC1LI2 PFAS ING3 NGDN DYNC1H1 SCYL2 MYBBP1A NUP50 ALDH5A1 MCM4 PRMT7 PSMD2 FRG1 ILF2 EEF1B2 SKIC3 COPA CSNK2A2 SAMM50 GTF2I GSTM3 VPS51 ALDH3A2 PRRC2C CHD1 LRRC59 PSME3 ACOT7 CARS1 CACYBP SMC3 JUP ABCE1 HMGB1 GSTO1 POLE TRIP11 MAP4 TXNL1 MRPS9 PSMB2 PCMT1 NIPSNAP1 MCU GEMIN4 THAP4 RPL5 CUX2 TMEM33 ABCF2 PIN4 ENSA SRP68 PPP1R9A RBM25 NAA15 RPS5 IDH2 SRP14 CCDC124 ATAD3A DRG1 MRTO4 BBX PGM1 SCRIB NPM1 RANBP1 AP1M1 HDLBP MTHFD1L GTF2F2 PTBP3 CAMSAP2 TCERG1 RPL38 BUD13 DLD TOP1 ATIC TES RALBP1 MED1 MGST3 UAP1 TPI1 CNP HNRNPU RSF1 ASPH UBLCP1 SCML2 CNOT3 MAPK13 SMARCAD1 RAD54B CSK

Column: mmc13.xlsx-SAINT_NT_Analysis_SSRP1_vs_GFP-PreyGene
Genes (1723): HPRT1 MYH9 TRAP1 DNM2 RSL1D1 SMS TOMM34 UGGT1 WDR43 TIPRL ATP13A1 SLU7 DSP CEP192 RPP38 MICU2 FDPS AP2A2 MRE11 SAFB MAD2L1 RARS1 ZNF780A CHORDC1 PI4KA LMNB1 HEATR1 GOT1 CTNNBL1 TPX2 PLRG1 RPS14 PAIP1 CAPZA2 PDCD10 TRAPPC3 YWHAZ MAP4 CPNE1 TARS1 RPL11 USP39 HUWE1 EIF4A1 NOL8 TEX10 PRPF4 CAPN1 ZFP82 PHF10 ADSS2 GANAB HNRNPA2B1 POGZ HNRNPAB DNMT1 SPEN ATAD2 UMPS RPL34 RBSN CTR9 TASOR AP3D1 NSUN2 ZNF318 CSE1L ZNF106 CAMSAP2 PRIM2 PPP1R12A CUL2 TNPO1 TFRC FHL1 CDC5L GTF2E2 SLIT3 CRNKL1 TMEM33 ACIN1 EPHX1 KIF3A USP24 ABT1 EEF2 SAR1A RPL24 COQ8A MYH11 HERC2 CTPS2 KIF1A LRIF1 FARSB ACACA NUP50 ASXL2 PTPA CKMT1A SF3B6 EIF2B1 GLYR1 SLC1A5 CCDC124 PPP2R1A ISOC1 DDX5 SLC38A2 VCL CDIPT RBM15 NOTCH2 ZNF512 TRAF2 PSMD8 COX6C NIPSNAP1 GYS1 CMBL NUMB RRP12 GTF2B INTS1 WDR62 PSME2 PRKDC PFKP ZFYVE16 DDX50 TRIP13 RAB10 SNX27 TUBB BROX SURF4 PGM1 LMAN2 ALYREF LTA4H TWF2 SLX4 MRTO4 DPM1 PDAP1 AAAS TIMM50 TPI1 MTA1 JAK1 FASN G3BP1 GTSE1 SAE1 RPF2 CCDC88A IPO4 RETREG3 COASY HSPD1 UTP20 NAP1L1 APEX1 CDK12 ADNP DYRK1A ZW10 UBE2N LANCL1 HNRNPUL1 HDGFL2 CCT2 TCERG1 NSMCE1 GTF2I BRD2 HSPA8 AP2M1 DDX6 RANBP2 COPS7A RAB12 ACO2 DDRGK1 LDHA RPS19 COPS5 NUP133 LUZP1 TELO2 SPTBN4 PAF1 RAD50 NXF1 HMGB3 PAFAH1B1 RPL18A NOL10 TNPO3 DIAPH1 CLTC CYP51A1 PEF1 RPS27 PAXBP1 TMEM43 SRPK1 FLII LCP1 BCAS3 CCDC110 ACLY FANCI TXLNA RPS6KA3 SEC22B PLCG1 ATP5PO MYH10 RANBP1 NDUFS2 ACTR10 DDX31 FLNB ATP5MF BUD31 RAP1B OCIAD1 ERCC4 RPL13 TMX1 RPL23A ATR NUP210 SF3B1 BCLAF1 TIMMDC1 TMED10 STAT3 RPS16 YY1 ZCCHC17 MCCC2 PPIA PGK1 TMEM165 EEF1A2 WDR82 NVL SPDL1 FLOT1 ISYNA1 WDR36 MTREX GSPT1 CNP EXOSC7 MCU ZNF146 TTK MAP3K20 NKAP SNRNP200 BRI3BP NAT10 SLC25A1 UROD PRPF31 DCUN1D5 BICD1 ALDH3A2 ACTR2 TAF9 RPL12 SLF1 RCC1 RAD54B NUDT19 HCFC1 CCDC137 BRCA1 MFAP1 PPP4R3A ACOT9 DHRS7B FAF2 SRP54 API5 DUS4L RFC2 VPS25 PSMD11 CDK2 DAP3 ESS2 SRSF5 SFXN1 CKAP5 OGFOD1 ASNS SNRPD2 HK1 EIF3A GTF2F1 SCAF4 MYH14 DRG2 OBI1 EIF3M HSPBP1 IPO5 CLPTM1L CDC42 NIFK MSN PA2G4 PFN1 ATP6V0D1 ATAD3A DNAH3 STMN1 HDHD5 IPO9 DENND4C PIN4 TOPBP1 DNTTIP2 PC AKAP9 ZMPSTE24 MARK2 VPS26A AIFM1 USP36 MYBBP1A RPSA UTP15 AHCTF1 SIN3A ATAD1 SRP14 H1-2 NUCKS1 CEBPZ POLD1 USP22 PSMB1 ZFP1 QRICH1 FERMT2 SPCS3 RSRC2 ARPC3 COG1 UBXN4 ORC3 CBX5 ZNF148 HNRNPR IGF2BP1 PTRH2 GART NOP2 KPNA1 RNPEP CLPTM1 CHD7 NME1 AARS1 HP1BP3 AP1B1 CCDC25 ALKBH5 BLTP3A FEN1 ILF2 RPL27A CCT5 SDE2 NCLN PKM ALDOA RPS6KA1 CORO1C USO1 JUN DDX56 MPI DIDO1 NAMPT CSTF3 PRMT7 ZFR RPS5 CROCC POLR1A PGAM5 ZNF91 CDC42BPA NFRKB RASAL2 SON PRPF38A ITCH PIAS2 MTCH1 RPS20 IWS1 GSTM3 MTCL1 ABCC5 STIM1 PCF11 RCC2 FUS MPC2 KRI1 COLGALT1 IPO7 BLM CARS1 COPG2 SEC63 CAPNS1 SF3B2 HAT1 VAPA CISD1 CCT7 VRK1 DMXL1 NAE1 PRP4K NUFIP2 ZC3H14 CDK5 LDHB GPX4 MAT2A PRKG1 RPL23 ARHGAP1 INTS12 MAPK1 NDUFA10 PCID2 FAF1 UAP1 CYB5R1 TOMM40 HSP90AB1 HM13 AHCY VCP AKAP1 SRPRB NUB1 RBM25 SLF2 SPAG7 SLC25A10 NOC4L NANP PSIP1 FAM162A PFKM CCNL1 OLA1 KNOP1 CHAMP1 MFF SF1 MSH6 COPS2 RPS17 MCM3AP SAP30BP LEO1 CCNT1 SUGP2 HACD3 TPR EHMT1 SMCHD1 ARPC1A SRSF3 MOGS COIL NELFE EIF4G3 ECE1 NHLRC2 EMC1 QTRT2 BLVRA GTF3C5 RPL36 KIF4A PRPS1 TRIP11 IPO11 GNAI3 TOP1 VDAC1 RPS23 ORC2 RPS8 GNL2 CYC1 RPS29 ZMYM4 MRPS9 IQGAP2 WDR6 ATP5MG SEC61A1 RAB4A DHX30 LAMP1 HMGB2 ASPH PDCD11 NNT ATXN2L MSH2 MAST2 RPL31 POLR3D MAZ MYBL2 BBX NSUN4 MED1 NCAPG TP53BP1 CTCF STAG2 RRM1 ELP1 KPRP TFDP1 ACOT7 CTTN UBA1 TES COPA PSAT1 UBA2 SAMM50 CNDP2 TCOF1 ACAD9 ESF1 NUDC SLC25A3 EZR CPT2 HNRNPD EEF1G ANXA7 RPL21 CLIC4 EBNA1BP2 ME2 UBN2 SLC4A1AP SRP72 DDX10 ZNF281 TM9SF4 GPATCH1 BCCIP DAD1 LMAN1 PSMG1 VARS1 PATJ PNP KDM3B NAA15 SDHA OXSR1 PLCG2 WDR45 NMT1 EML4 PKP2 FAM120A RPL18 HMGB1 PCNT SEC61B PDLIM1 RAB2A USP7 BCS1L THUMPD1 DROSHA SYNCRIP TERF2 USP10 ANXA6 NCKAP1 TUBGCP3 NEMF RBM27 ENSA STX12 CBLL1 HIGD2A GSTO1 ZWILCH ERO1B PRKAR2A NSD1 ZHX2 CHAF1B COPS4 H4C1 TP53BP2 DVL2 EIF5B ZMYM3 RALA HSP90AA1 PTPMT1 POLE DNAJB1 PSMD6 TALDO1 EIF4A3 CCDC134 ATP5F1A MGST3 SETD2 RBM34 HNRNPU EPCAM PPP1CA TECR PHB2 H1-3 PCCA LUC7L3 CCNB1 DDX49 GHITM TMEM63B CCT6A SNW1 VPS35 RPS25 TSFM FKBP3 ARFGAP2 SNX1 PGD CLUH CGN NDUFA9 RPS13 PWP2 ZNF451 CAB39 TOR1AIP1 DIP2B GCFC2 DERA EFTUD2 MCM2 BZW1 AGTPBP1 PPP1R10 AHCYL1 EIF3E SDAD1 RPL19 SORD AP2B1 TBC1D15 TBL3 CHD4 HNRNPL PHIP GTF2A1 METTL1 TRIM24 SNRPA1 RPL7 ARL8A RRBP1 PSMC1 RPL6 PDCD5 TRIM25 CELF1 U2AF2 NSD2 TXNL1 RP9 PINX1 PPP1CB SKP2 PLOD2 SRSF10 FKBP5 PAK4 PTP4A1 KNL1 PFKL STIM2 RBM10 CDC23 USP19 COPB2 CALML5 HSD17B12 PRPF8 CADPS2 PSME1 USP14 RNMT SLK JUP IARS2 HSPA4 NOP56 BYSL HNRNPK ZFYVE26 ZNF687 HNRNPF PRDX3 BRIX1 CSNK2A2 UBE2M CARM1 SF3B3 BIRC6 NUP93 MPHOSPH10 PPIL4 EEF2K DDX27 RER1 SUCLA2 BTF3L4 H1-4 PCBP2 COPS3 NSDHL SESN2 SETX RUVBL2 RPS15 LEMD3 CACTIN NSF NACA DPYSL2 PPIL1 XRCC5 RPS11 AP3S1 MGA RFC3 BRCA2 FAM50A SMC4 VDAC3 EXOC4 RPA1 SHROOM1 TP53RK SALL2 HACL2 CNOT3 PTPN23 ABCF2 ELOB HNRNPA0 BLTP3B SFXN4 MPDU1 RPP30 OSGEP NIP7 NOC3L PDS5B SMC1A AAR2 LRRC40 TUBGCP2 RBM6 AURKB PARP1 CTPS1 NOL6 ERMP1 RAB8A NT5DC1 L3MBTL3 PTBP2 CDCA2 AGPS NLE1 TBCB FTSJ3 RBM19 DNASE2B CFAP36 RTKN TFIP11 IDH2 TAF9B SURF6 SPTLC2 SRSF11 XPOT ADSL TMED9 IGF2BP3 THAP4 ABTB2 NEK9 SEH1L TRMT5 MTCH2 ATXN10 SERPINH1 AP1G1 MCM4 WDR18 CPSF6 RRP8 CCT8 NKRF RPL22 PSMD2 FGD1 PSMD12 PUF60 TWF1 YTHDF2 GNA13 CDKN2AIP MDH1 ILK RPN1 SF3A1 SCYL2 FANCD2 RPL9 TMEM63A RDH14 DYNC1LI2 PDCD6IP CKAP4 DHX9 NIPSNAP2 STK11IP CAMSAP1 MACROH2A1 THOC2 APBB1 TAGLN2 RSF1 PHAX MCM5 CLTCL1 DDX39A YARS1 PRRC2C RRP1B OSBP CCAR2 NELFB AAK1 AP1M1 LRRC41 AIMP2 SCARB1 SEC24C DKC1 TXNRD1 LARP7 ZGRF1 MIA3 SCRIB POLD3 TNRC6A UTP4 CHERP USP9X ANAPC5 HLA-A ANKS1A BOP1 GABPA SNAP23 SMC3 RRP15 RDH11 CENPC ANK2 VAV2 KPNB1 PFAS DDX51 AP3B1 PSMB2 TRMT1L ETF1 PDIA4 PITRM1 EPB41L3 ITPR3 ABCF1 DHX38 DSG2 HIRIP3 ATP5PB RFC1 RSBN1L BABAM2 PTBP3 ATP6V0A1 METTL16 GAPDH RAB9A CFDP1 DYNC1H1 PGAM1 PMPCA CTH OPA1 SUZ12 IARS1 TRIM28 CSK BTAF1 DEK POLR2A ATRX MLLT6 ATIC HMGA1 RPL3 RBM17 ACSL3 GPI CA2 ZC3H13 ABCB10 GCN1 HNRNPA3 PDCD4 OSBPL11 ING3 ZNF512B CPSF3 PES1 RPL27 BOD1L1 LARP1 CLIC1 MORC2 RAD18 SNRPE HLCS SRRT SGIP1 DCXR ZDBF2 NOC2L SEC24B TK1 YBX1 XPO5 GNL1 PAPOLA UBLCP1 WARS1 USP47 UFL1 INPPL1 RRM2 TBC1D4 WRNIP1 VIM GLS IFT172 PRMT1 XRCC6 KIF21A MAP7D3 TOP2B SMARCAD1 ZNF644 YEATS2 CCAR1 TMX2 NPM3 RPL28 PNO1 PRKCA SARM1 ADAR CBX2 WASHC5 MTX2 PKN2 DDX54 TLE3 NPEPPS TAMM41 BLMH YWHAQ WAPL RIF1 PGM2 GTF3C4 KIF11 STRBP KRR1 IGF2BP2 TAF3 LPL DCPH1 PRDX1 CPSF7 ERO1A NCBP1 SEC23B NGDN RPL7L1 DPP3 LCOR FASTKD2 CAMK1 EP400 MDH2 PGRMC2 NUDT21 SCO2 GEMIN4 SLTM ELP3 MYH7B CHTOP USP34 PRC1 SUPT6H PRKAG1 YARS2 TIMM44 NPM1 SMC2 ARPC2 SCFD1 COPS7B DDX52 RBCK1 SMARCA5 CWF19L2 CCT3 PCBP1 NUP153 MAPRE2 NCAPH SUGT1 SLFN11 FASTKD4 REEP5 RANGAP1 KDM6A COX4I1 PARP2 CANX CD2BP2 MAPRE1 YME1L1 IFIT5 TTLL12 RRS1 CIP2A KIF18B PREP FKBP8 SLX9 MTHFD1 EIF2A DOLPP1 BTN1A1 ARAF ARGLU1 PALLD IDH1 CLPB DVL3 WDR3 SNX6 DDX47 CDR2 DDX24 RBM39 TKT STXBP3 MACROH2A2 CENPV PTPN11 NOP58 BRIP1 RPS9 CLINT1 JPT1 DNAJC19 CAMK2D MPG TSR1 CNN3 UTP3 EBP GPD1L PRMT5 GOT2 ARF5 CAP1 RPRD2 G6PD SSR4 EIF2S2 SRRM1 NR3C1 FARSA LSM4 FIP1L1 ATP1B3 ERLIN1 GNAS AFF4 UBFD1 PRPF40A NCAPD3 PRPF3 MDN1 TOP2A NSMCE3 SCAMP1 BPTF RPL32 RDX IK VTA1 RPL7A MUC16 RBM28 PPWD1 ACTR1A ATP2A2 TEX30 RO60 GEMIN5 GMDS RAB6A SUB1 ZNF384 UPRT XAB2 TTF1 CUX2 MAPK13 SND1 HK2 KIF22 NASP TMEM97 EIF3D XPO1 PPP2R5D LSS CHD8 TP53 FAM3C PSMD7 RPS2 ACADVL DDX21 STX7 TOMM20 PSMA4 TUFM RPS7 BCAP31 FRG1 PDK1 ZRANB2 SCAF11 CAND1 CFAP20 MAP1B MACF1 WDR46 NDUFS3 WIZ ALPK3 NCOR1 ANXA2 PPM1G SNX5 CHAF1A BCDIN3D DPYSL5 SMARCC1 BAZ1A NOL11 SUPT5H SLC25A5 RPL37A VAT1 PHF3 DYNC2H1 RPS4X FLAD1 KAT8 EIF3G MCM7 EIF4A2 ACTN4 UIMC1 RBBP6 IPO8 SERBP1 PHGDH GLUD1 ARF4 ZZEF1 GTPBP4 PARN RPS18 ZC3H11A ERCC1 EIF2S1 THRAP3 SMU1 EMD BCR RPLP0 RRP1 EFCAB5 GRHPR SNRPD3 CAT TIMELESS TRIM33 AQR CTNNA1 OSBPL6 ATP11C KIF5B MAPKAPK2 CNOT1 PREX1 CACYBP PSME3 CCT4 ZNF638 EMC4 NOL9 XRN1 H1-10 PSMC2 SUMO2 COPZ1 RAB5C TLN1 RTN4 NAA25 SPCS2 RANBP3 ELOA RBM42 CAMK4 APC RPS3 AKAP11 TARBP1 ZNF536 RALBP1 DDX42 ATP1A1 ASS1 RAB21 PRPF6 EXOSC10 SCAF1 NME3 EIF2AK2 GPALPP1 RPN2 C1orf35 LYAR NCAPD2 MATR3 GNL3 HBB RFX5 CCDC22 PUS7 UBE2S SLC25A11 AHSA1 ARID1A ZNF622 RPL38 KHSRP SCO1 RICTOR HDLBP KPNA3 SPTBN1 RAB18 SIGMAR1 MDC1 XRCC4 NUP85 CKB ELAVL1 LETM1 POLDIP3 RACK1 UQCRC2 ALDH2 ROCK1 COL27A1 U2SURP PLEC YKT6 MINPP1 RPL14 RAB1A NARS1 UTP25 FAM135A LAS1L ALG5 VPS13C CDK5RAP1 FXR2 CHMP4B RAPGEF6 GFPT1 HDAC1 VDAC2 DHX16 MAPK3 RAB14 ENO1 CDK13 SLC25A6 RRP9 TFAM SF3A3 LIG1 HTATSF1 CTNNA2 KHDRBS1 MYO6 ZNF207 MTHFD1L KMT2A STT3A DRG1 COPB1 IBTK DNM1L ILF3 ALDH5A1 UTP14A PSMB5 TBC1D5 SSRP1 IFT56 DNAJC7 ME1 GDI1 MYCBP2 CMTR1 GPKOW YTHDF3 NONO PPIB BSG COPG1 CUL3 STAU1 AFG3L2 ARHGAP35 CYB5R3 PRCC LIN54 AATF CDK4 IQGAP1 RBBP7 HJURP ARPC1B COXFA4 CWC27 RPL30 KIF20B EDF1 NUP214 LRRC59 ATAD5 TJP2 PYGB LIMD1 EIF3B SLC25A4 KARS1 ANKRD11 TAF7 GOLT1B KYAT3 SMAD2 RPS3A SART1 WBP11 URB1 SFPQ SKIC3 JAGN1 SCML2 PCMT1 EIF3L SUPT16H UNC45A CUL4A EPRS1 MCM6 MMGT1 PLS3 RAD51AP1 PRRC2B MCCC1 CBX3 HIGD1A PRDX6 DDX23 ZBTB21 RPL26 CDC37 CRKL GIT1 RPS24 RPAP3 MRPS27 PYGL CHD1 ZNF280C RPS15A RAB7A DOCK7 ERLIN2 GTF3C1 IMMT NBN CBR1 DDX20 UTP18 ARHGEF2 SART3 RAB5A GLO1 CUL4B RAB5B SLC3A2 EIF4G2 LIG3 HSPA4L FDFT1 EIF3F SLC25A13 TOX4 CDYL LBR NSFL1C ATP5F1B METTL13 ANP32B DLD DDX18 EMG1 GSK3A SRRM2 PATL1 ATP6V1A AHNAK CNN2 MCM3 CYCS ANXA5 BAZ1B RPL5 RALGAPB RBM14 RAB35 CIRSR NDC80 AP2A1 CBX1 MTDH SLC16A1 AKT2 RPL8 ATG2B SRP68 PSPC1 GPATCH8 XPO7 PHF2 YWHAE NHP2 ALDH7A1 GSTK1 DARS2 TOE1 RCL1 ABCE1 MARCHF5 MKI67 RPS6 POLR3B SNX2 ACTR3 HARS1 BAZ2A BTF3 KPNA2 SHROOM3 TMPO NUP205 TCP1 PLAA HNRNPM MIPEP IDE IQCB1 GGH ZNF711 ALDH18A1 INTS7 SUMO1 TAF6 ESYT1 CDC73 MAP1S STAT1 PDIA6 LARS1 CPVL DDOST NEDD1 PITPNA POLA1 EDC4 PTBP1 FLYWCH2 MMS19 DHX29 PDS5A XRN2 HSPH1 RPL35A EED DYNC1LI1 ATP5F1C EPPK1 PPP1CC APOO ZNF250 RTF1 TMTC3 RPL29 SRCAP DARS1 BMS1 AGL SNRPA VWA8 DDX43 SNRPD1 PPP5C TSN VPS26B VAPB KIFBP ADH5 ASCC3 CYRIB PCNP SSB EIF3K XPNPEP1 BUD13 DDX41 SCAMP4 PTPN9 CWC22 CBS PIK3C3 RPL10A TYMS HNRNPDL PSMD4 RAB3GAP2 MAP2K1 FBL NFATC2IP NUP155 SCYL1 GPATCH4 PACS1 GATAD2B DYNLL1 LTN1 RALY PNN ELAC2 PPP1R9A EXOSC3 LRPPRC GDI2 CUL1 PUS1 NDUFS7 KIF23 PRR14L NUCLEOLIN FLNA ZNF629 CAD MT-CO2 PSMA7 SPTY2D1 PTPN1 PDCD6 VPS45 WDHD1 POLR2B SNRPB2 CYFIP1 CPNE3 SCAMP3 RPL4 RTN3 SNF8 GTPBP1 RECQL DPY19L3 RPL35 TOMM22 OAT MTA2 PPP2R5C SRFBP1 NDUFB9 HDAC2 ERC1 NIPBL CNOT11 FAU CRACD ABCD3 PRAF2 DNAJC11 DHX15 PSMD3 PGM3 PCYOX1 PSMD13 SRPRA RABL6 TMED2 PTMA ARCN1 ATP5MK DIS3 SHMT2 RFC5 PAICS PHB1 RPL15 DDX55 EXOSC9 WDR75 GTF2F2 DENND5B RUVBL1 DDX17 VPS51 MLEC MTPAP PLD3 MCMBP AP3M1 CCDC47 BZW2 CMAS WDR70 KMT2C YTHDC2 CISD2 PRPSAP2 PIAS1 PDE12 NOP14 PITPNB SYNE2 EEF1B2 SAFB2 IRS4

Column: mmc13.xlsx-SAINT_NT_Analysis_SSRP1_vs_GFP-HEK293FT_Control_selection; mmc13.xlsx-SAINT_NT_Analysis_SSRP1_vs_NLS-HEK293FT_Control_selection
Genes (224): SRRM1 SLU7 RSF1 DDX55 RTF1 CBX1 TXNL1 KMT2A MYBBP1A TOP2B RPS17 ACIN1 KIF23 ZC3H11A DDX50 CACTIN ILKAP NIFK RPL29 TOP1 RBM25 RPL31 RPS14 CHERP YBX1 WDR75 PSMD4 LIG3 SUPT16H TCOF1 THOC2 SNRPD3 SNRPD2 SSRP1 RPS7 RPS15 WDHD1 SART1 CDC5L PSIP1 DDX42 NSUN2 NOL8 PRCC SNW1 BCLAF1 HIRIP3 TPX2 GTPBP4 C1orf35 MED1 EXOSC10 TOX4 NPM1 ZNF207 CNN3 PIN4 DDX10 SF3B1 PCNP RBM17 DVL3 NSFL1C U2AF2 RFC1 CHD8 DVL1 SALL2 NUCKS1 EDF1 RPL28 SERBP1 BUD13 BAZ1B RPL6 WAPL DIDO1 AHCTF1 RBM27 NOP56 EBNA1BP2 GTF2F2 ADSS2 TAF15 PHF3 STMN1 DDX27 HNRNPD DDX21 CSTF3 IWS1 MPHOSPH10 RPL24 NAT10 GNL3 DNAJB1 AGTPBP1 LRIF1 CHAF1A NVL ZNF384 NUP153 GPATCH4 CFDP1 NOP14 MFAP1 CENPC U2SURP KDM3B LEO1 RPL35 GTF2F1 DVL2 GPKOW GNL2 SF3B2 SMARCAD1 CDC73 YEATS2 PPIL4 SMCHD1 RSL1D1 ADNP RPL19 TCERG1 NAP1L1 SPEN RBM28 BMS1 HNRNPF NASP HDGFL2 FANCI PALLD BBX RIF1 UTP14A RRP12 FTSJ3 MTA2 MRE11 MDC1 RBM34 NOL6 MTA1 NACA CTTN RRP1B L3MBTL3 SUB1 SEC61B KNOP1 NONO RPL23A LIN54 NUCLEOLIN CHMP4B NOL11 NOL10 NOC3L ELOB NHP2 PSPC1 SAP30BP TAF9 OBI1 NOP2 UBAP2L CHAMP1 SNRPA1 RAB9A AATF RPL17 GTF3C5 HNRNPA0 PPM1G CTR9 WDR70 NUP50 FLNA HMGN2 BYSL HDLBP PDCD11 LYAR MKI67 MGA ESF1 RPS23 CD2BP2 CBX5 CWC27 DKC1 EMSY GATAD2B PAF1 POLD3 DNTTIP2 PINX1 THRAP3 NUDC RBBP6 SLC25A1 KRI1 RPL7A IK NOP58 TP53 PARP1 PIAS2 ATRX RPF2 GGH PPP1R10 SAFB ERCC5 HCFC1 RPL36 RPS25 TRIM25 HP1BP3 COIL TOP2A SYNCRIP
